Source: Rummagene, which extracts columns of genes from supplementary tables. Genes are given as human symbols even where the study used another organism, and not in the table's order.

Genes (83): ATXN3 BAP1 BRCC3 COPS5 COPS6 EIF3F EIF3H JOSD1 JOSD2 MPND OTUB1 OTUB2 OTUD3 OTUD4 OTUD5 OTUD6A OTUD6B OTUD7A OTUD7B PAN2 PRPF8 PSMD14 PSMD7 STAMBP STAMBPL1 TAF1D TNFAIP3 UCHL1 UCHL3 UCHL5 USP1 USP10 USP11 USP12 USP13 USP14 USP15 USP16 USP18 USP19 USP2 USP20 USP21 USP22 USP24 USP25 USP26 USP28 USP29 USP3 USP30 USP31 USP33 USP34 USP35 USP36 USP37 USP38 USP39 USP4 USP40 USP42 USP43 USP44 USP45 USP46 USP47 USP48 USP49 USP5 USP50 USP51 USP53 USP54 USP6 USP7 USP8 USP9X USP9Y USPL1 VCPIP1 YOD1 ZRANB1
Column: 41467_2017_2693_MOESM4_ESM.xlsx-S1-Supplementary_Data_1_The_siRNA_library_of_84_DUBs
Caption: To systematically identify DUBs that may regulate MCL**1**  Supplementary Data1

Paper: PMC5768685
